Paper: PMC4621756
Source: Rummagene, which extracts columns of genes from supplementary tables. Genes are given as human symbols even where the study used another organism, and not in the table's order.

Column: nihms731025.nxml--Gene_Name
Caption: right due to a few drugs for which we found an especially good model. **Table 1**  The top twelve single predictor models for the glycoprotein datasetHER2CD97ADAM10SLC7A5SLC44A2PPT1SLC3A2ITGA5LRP1CDH1
Genes (9): ADAM10, CDH1, ERBB2, ITGA5, LRP1, PPT1, SLC3A2, SLC44A2, SLC7A5
